Gene lists read by software from the paper's tables and supplementary files (Rummagene). Names were converted to human gene symbols, whatever the organism studied; row order is not kept.

Genes (14): CCL3, CCL5, CSF2, CXCL3, IFNG, IL10, IL17A, IL17F, IL1R1, IL22, MAF, PTGDS, RORC, TBX21
Column: 41590_2022_Article_1348.pdf-6-Unnamed_0; 41590_2022_Article_1348.pdf-6-Unnamed_6; 41590_2022_Article_1348.pdf-11-h; 41590_2022_1348_MOESM17_ESM.xlsx-6a-mRNA_expression_norm; 41590_2022_1348_MOESM17_ESM.xlsx-6b-mRNA_expression_norm; and 3 more

Genes (13): CCL3, CCL5, CSF2, CXCL3, IL10, IL17A, IL17F, IL1R1, IL22, MAF, PTGDS, RORC, TBX21
Column: 41590_2022_Article_1348.pdf-14-IFNG

Paper: PMC9747615
